Paper: PMC7341754 (part 1 of 2)
Source: Rummagene, which extracts columns of genes from supplementary tables. Genes are given as human symbols even where the study used another organism, and not in the table's order.

Column: 41698_2020_125_MOESM1_ESM.xlsx-S_Data_S1-Unnamed_3
Caption: First, we performed mutation analysis **b**  Supplementary Data
Genes (1088): A2M, AACS, AADAC, ABAT, ABCA1, ABCA6, ABCA8, ABCB4, ABCB9, ABCD3, ABHD6, ABI2, ABI3BP, ABL2, ABLIM3, ACAA1, ACAA2, ACACA, ACAT1, ACKR2, ACKR4, ACOX1, ACOX2, ACSF2, ACSL1, ACSL5, ACTN1, ACTR3C, ADAM17, ADAR, ADCY1, ADCY10, ADGRF3, ADGRG6, ADGRG7, ADGRV1, ADH1B, ADH4, ADH6, ADHFE1, ADK, ADORA2A, ADRB2, AFM, AFP, AGAP1, AGAP3, AGBL5, AGPAT3, AGXT, AHCYL2, AIMP2, AJAP1, AK1, AK2, AK4, AKAP19, AKAP8, AKNA, AKR1C1, AKR1C2, AKR1C3, AKR1C8, AKT1, ALAD, ALAS1, ALB, ALDH2, ALDH8A1, ALG9, ALMS1, ALPK3, ALS2, AMACR, AMBP, AMFR, AMPD2, ANAPC2, ANGPTL3, ANKRD11, ANKRD44, ANKS3, ANXA10, ANXA4, AOPEP, AOX1, AP1G2, AP1M1, AP2A2, APBA2, APBB3, APCS, APOC2, APOC4, APOL1, APOL3, APOLD1, AQP11, AQP9, ARHGAP26, ARHGEF10L, ARHGEF28, ARHGEF40, ARHGEF7, ARL14EP, ARL4A, ARMH3, ARSB, ASCC2, ASIP, ASPSCR1, ATG10, ATN1, ATP10D, ATP1A2, ATRN, ATXN1, ATXN2, ATXN7, AUTS2, AVL9, BAAT, BAIAP2, BANF2, BCL2L11, BCL6, BCL6B, BCL9L, BCR, BDH1, BHMT2, BLNK, BPHL, BRCA1, BRD2, BRD3, BTD, BTN3A3, C19orf12, C19orf53, C1QTNF3, C1S, C2CD3, C2orf72, C5, C6orf89, CABLES1, CACNA1C, CACNA2D3, CADM1, CAMK1D, CAMK2D, CAMKMT, CAMTA1, CARD10, CARHSP1, CARMIL3, CASP10, CATSPERT, CBR4, CC2D1A, CCDC138, CCDC174, CCDC40, CCDC57, CCDC85C, CCDC88A, CCDC9, CCL15, CCN2, CCNH, CCNY, CCS, CD14, CD2AP, CD2BP2, CD36, CDADC1, CDC27, CDC42EP2, CDH2, CDH23, CDH9, CDK13, CDK5RAP2, CDK9, CDO1, CDON, CELF1, CEMIP, CEMIP2, CENPF, CEP112, CEP152, CERS2, CERS4, CERS6, CES2, CFH, CGNL1, CHCHD3, CHEK2, CHERP, CHKA, CHN2, CHRNA4, CHST15, CIAPIN1, CIBAR1, CISD3, CIT, CKAP2L, CLDN1, CLDN14, CLDN15, CLIC4, CLMN, CLPX, CLSTN1, CLSTN3, CLYBL, CMBL, CMIP, CMTM7, CMTR1, CNOT2, CNTLN, COBLL1, COL18A1, COL26A1, COL27A1, COL2A1, COL5A2, COQ10A, CORO1C, COX7A2L, CPT2, CRAMP1, CRLS1, CRY2, CRYL1, CSAD, CSNK1E, CSNK2A1, CSTF2T, CTDSPL2, CTNNBL1, CTSD, CUEDC1, CUTC, CUX1, CX3CL1, CYB5R3, CYP17A1, CYP1A2, CYP27A1, CYP2C9, CYP4A11, CYP7A1, CYSTM1, CYTH1, D2HGDH, DAPK1, DBN1, DCBLD1, DCUN1D1, DDX60, DEAF1, DEFB1, DENND1A, DENND3, DENND5A, DEPDC4, DEPDC7, DEPP1, DERA, DERL1, DEXI, DGKE, DIO1, DIP2A, DKK3, DLC1, DLG2, DLG4, DMGDH, DNA2, DNAAF10, DNAH12, DNAJC11, DNAJC12, DNAJC15, DNM2, DOCK6, DOCK7, DOCK9, DOK6, DOLPP1, DPH1, DPH6, DPP4, DPP9, DPYS, DUS1L, DUSP10, DVL2, DYNC2I1, DYNLRB1, DZANK1, E2F6, ECE1, ECM2, EDEM1, EDEM2, EDN3, EDRF1, EEF1D, EHD4, EHF, EHHADH, EIF3E, EIF3I, EIF3L, EIF4ENIF1, EIF4G1, EIF4G3, ELK4, ELMO2, EML6, EPB41, EPB41L2, EPB41L4B, EPHX1, EPN1, EPS8L2, ERBB2, ERCC5, ERCC6L2, ERGIC1, ERI1, ERLIN1, ESCO1, ETV1, EXT1, EYA3, F13B, F5, FABP3, FAH, FAM107B, FAM117A, FAM13A, FAM20A, FAM222A, FANCA, FANCL, FARP1, FBH1, FBXO31, FBXW11, FBXW4, FERMT1, FERMT2, FGA, FGF2, FGFR2, FGFR3, FGG, FGGY, FIGN, FLNB, FLVCR2, FMO3, FMO5, FN3KRP, FNIP1, FOXJ3, FOXK2, FOXN3, FRA10AC1, FRMD4A, FRS2, FUOM, FXR1, FXYD2, FYCO1, FZD6, G6PC1, GAB2, GABARAPL1, GABRA4, GALM, GALNT2, GAMT, GAP43, GBE1, GBP1, GC, GEN1, GFUS, GGACT, GGCX, GHR, GIPC2, GLS, GLUL, GLYAT, GLYCTK, GLYR1, GMDS, GNAI2, GNAI3, GNAT1, GNAT3, GNG4, GNPTAB, GOLPH3, GPD2, GPRC5C, GPT, GRAMD1C, GRB14, GRHPR, GRK2, GRK5, GSTA1, GTPBP1, GUCD1, H4C13, H6PD, HACL2, HADH, HAGH, HAO1, HBS1L, HDAC4, HEATR4, HEMK1, HEPACAM, HERC4, HIBADH, HIF1AN, HINT3, HIPK2, HIVEP1, HIVEP2, HLF, HMGCS2, HNF1A, HNRNPLL, HNRNPUL2, HPD, HPS3, HSD17B7, HSPB1, HYLS1, ICE2, IFIH1, IFIT1, IFIT2, IFRD2, IFT38, IGF2R, IGFBP4, IGHMBP2, IGIP, IL11RA, IL1R1, IL1RAP, IMMP2L, INF2, INHBC, INO80C, INSIG2, INTS7, IPO8, IPO9, IQCH, IQCN, IQGAP1, IRF7, ITGA9, ITGB1BP1, ITIH1, ITIH3, ITPR1, ITPR2, JARID2, JDP2, JMJD1C, KANK1, KANK2, KAT6B, KCNJ8, KCNJ9, KCNMA1, KCTD3, KDM2A, KDM4C, KDM8, KEAP1, KHK, KIAA0319L, KIAA1549, KIAA1671, KIF13A, KIRREL3, KLF11, KLF12, KLHDC9, KLHL41, KLHL5, KMT2C, KNG1, LAMA3, LARGE1, LARP1, LARS1, LCN2, LDLRAP1, LEAP2, LECT2, LEPR, LETM2, LFNG, LGALS12, LGALS8, LIAS, LIME1, LMBRD1, LONP2, LPCAT3, LPP, LRATD2, LRBA, LRCH1, LRMDA, LRP1, LRPPRC, LRRC20, LRRC8D, LRRC9, LTB4R2, LTBP1, LY6G5B, LYPLAL1, LYSMD2, LYST, MACF1, MACROD2, MACROH2A2, MAFB, MAGI3, MAMDC4, MAML2, MAP3K14, MAP3K20, MAP4K4, MAPKAP1, MAU2, MBNL1, MCAT, MCMBP, MCRIP2, MDH2, MEAF6, MED12L, MED24, MERTK, MET, METTL21A, MFHAS1, MIA3, MICAL3, MICU1, MKLN1, MLXIPL, MON2, MPND, MREG, MRI1, MRPL1, MRPL21, MRPL23, MRPS25, MTHFD1, MTR, MTSS1, MTUS1, MYH9, MYL12B, MYO18A, MYO1B, MYRIP, NAB1, NADK, NAT8, NBPF20, NCEH1, NCKAP5, NCOA2, NCOA3, NCOR1, NCSTN, NDEL1, NDFIP1, NDST1, NDUFS8, NECTIN2, NEURL3, NF1, NFIC, NFIX, NFU1, NFX1, NFYB, NFYC, NGDN, NGLY1, NHEJ1, NHERF2, NID1, NIN, NIPSNAP1, NLK, NMD3, NPAT, NR3C1, NRIP2, NRM, NRP1, NSMCE2, NTM, NUBPL, NUDT6, OAF, OAZ1, OPTN, ORC2, ORM2, OSBPL1A, OTUD7B, OTULIN, OVGP1, P4HB, PACRG, PACSIN2, PACSIN3, PALM2AKAP2, PALMD, PANK1, PANX1, PAQR7, PARD3, PARD3B, PARK7, PASK, PATJ, PC, PCBD1, PCBP2, PCDHGB2, PDE11A, PDE4D, PDE6A, PDE8A, PDIA4, PDIA5, PDIK1L, PDK4, PDXK, PDZK1, PEMT, PES1, PEX11A, PEX14, PFDN1, PFKFB2, PGAP1, PHACTR4, PHKG1, PHLDB2, PHOSPHO2-KLHL23, PHYH, PI4KA, PIAS1, PICK1, PIGQ, PIK3C2B, PIK3C3, PIPOX, PITPNA, PITPNB, PKMYT1, PLA2G6, PLAAT4, PLCXD2, PLEKHM3, PLIN2, PLIN4, PLOD1, PLOD2, PLPP1, PLXNB1, PMF1, POC1A, POFUT1, POGLUT3, POLE, POLR1D, POLR2E, POMT2, PPARG, PPFIBP1, PPFIBP2, PPIH, PPIL1, PPIL2, PPP1R12B, PPP1R1C, PPP2R5C, PPP3R1, PPP4R3A, PPP6R2, PPTC7, PRDM16, PRDM5, PREX1, PRICKLE2, PRKAR1B, PRKCA, PRKD1, PRKN, PRMT7, PRPF4, PRPF6, PRPF8, PRR5L, PSMB1, PSMD1, PTAR1, PTEN, PTGR1, PTK2, PTPN1, PTPRG, PTPRJ, PTPRK, PTPRM, R3HDM1, RAB11FIP4, RAB43, RAB5B, RABEP1, RABEPK, RAD51B, RAD54L2, RALY, RANBP10, RANBP3L, RANBP9, RAPGEF4, RARA, RASAL2, RASGRF1, RASSF5, RBM14, RBM20, RBM34, RBM43, RBMXL1, RCCD1, RDH10, REC8, REEP3, REG4, RERE, RFWD3, RFX1, RGL2, RGS16, RHAG, RHOT2, RILP, RIPK1, RNASE4, RNASE7, RNF103-CHMP3, RNF144B, RNF149, RNF213, RNPEP, ROCK2, RORA, RORC, RPAIN, RSPRY1, RTN4, RTTN, RUFY1, RUFY2, RUFY3, RUVBL1, RWDD1, RXRB, RXYLT1, SAG, SAMD4A, SCAP, SCFD2, SCN8A, SCP2, SCRN2, SCTR, SCUBE3, SDC1, SDC4, SDCCAG8, SEBOX, SEC14L1, SEC24D, SELENOP, SEMA3B, SEMA6B, SERGEF, SERPINA4, SERPINF2, SETD1B, SFXN5, SGO2, SH3BP4, SH3BP5, SH3BP5L, SH3GL1, SH3PXD2A, SH3TC1, SHANK2, SHB, SHC1, SHLD1, SHMT1, SHOC2, SHROOM1, SIK3, SIL1, SIPA1, SKIC3, SLAIN2, SLC10A1, SLC13A3, SLC16A11, SLC16A13, SLC17A2, SLC19A1, SLC1A7, SLC20A1, SLC22A1, SLC22A10, SLC22A25, SLC22A7, SLC25A13, SLC25A33, SLC25A47, SLC25A48, SLC27A2, SLC27A3, SLC27A5, SLC28A1, SLC29A1, SLC2A4, SLC2A4RG, SLC2A5, SLC30A1, SLC30A10, SLC30A5, SLC37A1, SLC38A3, SLC38A9, SLC43A1, SLC45A2, SLC45A4, SLC4A4, SLC4A7, SLC51A, SLC5A6, SLC6A9, SLC71A1, SLC7A11, SLC7A13, SLCO1B1, SLK, SLX9, SMAP1, SMARCAD1, SMARCB1, SMARCE1, SMCO4, SMG6, SMIM3, SMO, SMYD3, SMYD4, SNAPC4, SNCAIP, SND1, SNRNP70, SNTG1, SNX1, SNX25, SNX30, SNX4, SNX5, SOCS5, SORBS2, SORBS3, SORT1, SOS1, SOX10, SOX13, SP140L, SPARCL1, SPATA13, SPATA9, SPATS2L, SPG7, SPIDR, SPINK4, SPP2, SPPL2A, SPRED2, SPTBN1, SPTBN5, SRC, SSBP2, ST6GALNAC4, STAMBPL1, STIM1, STK31, STXBP6, SUN1, SYBU, SYN3, SYNJ1, SYVN1, TANC1, TANGO6, TAOK3, TAPBP, TBC1D10A, TBC1D19, TBC1D22A, TBC1D8, TCF25, TCF7, TCF7L2, TCP11L1, TDO2, TDRD3, TEC, TEN1, TFB1M, TFDP1, TFG, TGM3, THADA, THOP1, THRB, THSD4, TIMM44, TJP1, TK2, TKFC, TM7SF3, TM9SF3, TMBIM1, TMBIM6, TMCC1, TMEM109, TMEM150C, TMEM169, TMEM176B, TMEM26, TMEM50A, TMEM50B, TMIGD3, TNFSF10, TNFSF18, TNRC6B, TNS3, TOB1, TOM1L2, TONSL, TOP3B, TOR3A, TPCN2, TPM1, TPM4, TRAPPC4, TRAPPC9, TRIB1, TRIB2, TRIM2, TRIM26, TRIM71, TRIM8, TRIP12, TRPM8, TSC2, TSC22D1, TSPAN18, TSPAN8, TSPAN9, TTC28, TTC7A, TTC7B, TTC9, TUBE1, UBAC2, UBE2L6, UBR2, UBR3, UGCG, UGT2B11, UGT2B4, UMAD1, UPP2, UQCC1, URGCP, USF2, USP19, USP2, USP37, USP42, USP47, USP53, USP54, UVSSA, VAC14, VAV2, VCL, VCPKMT, VEGFA, VPS37B, VPS4A, VWA7, VWA8, VXN, WASHC3, WASL, WDFY4, WDPCP, WDR1, WDR18, WWC2, WWP1, XAB2, YIF1A, YJU2, YPEL5, YY1, ZBTB20, ZBTB40, ZBTB41, ZBTB44, ZBTB5, ZC3H12D, ZC3H3, ZC3H7B, ZCCHC3, ZCCHC7, ZFAND3, ZFAND4, ZFAND6, ZGPAT, ZKSCAN1, ZMYM2, ZMYM4, ZNF236, ZNF282, ZNF385D, ZNF395, ZNF518A, ZNF704, ZNF710, ZNF740, ZNRF1, ZXDC, ZYG11B

Column: 41698_2020_125_MOESM1_ESM.xlsx-S_Data_S2-Unnamed_3
Caption: First, we performed mutation analysis **b**  Supplementary Data
Genes (1001): A4GALT, AANAT, ABCC4, ABHD17C, ABI2, ABLIM2, ACAP3, ACOT11, ACOX3, ACTL6B, ADA2, ADAMTSL3, ADARB1, ADCY5, ADCY9, ADD1, ADGRD1, ADGRG1, ADGRG5, ADGRV1, ADH1C, ADIPOR2, ADISSP, ADK, AEN, AFF1, AGAP1, AGAP3, AGO1, AHNAK, AKAP13, AKT1, AMD1, AMPD3, ANKH, ANKRD11, ANKRD13D, ANKRD40, ANKRD6, ANKRD9, ANP32A, ANP32B, ANTKMT, ANXA2, ANXA2R, AOX1, AP1G2, AP4S1, APC, AQP1, ARFIP1, ARHGAP18, ARHGAP21, ARHGEF16, ARHGEF2, ARHGEF3, ARHGEF39, ARID1B, ARL11, ARL4C, ARMC2, ARMC6, ARMC7, ARRB1, ARSG, ASB4, ASNS, ATG9A, ATM, ATP13A1, ATP2B4, ATP6V0A1, ATRAID, ATXN1, ATXN7L1, ATXN7L3, AXIN1, B3GALT4, B4GALT2, BACC1, BAIAP2L1, BAK1, BANF2, BATF, BATF2, BCAR1, BCAS3, BCL10, BCR, BFSP1, BICD1, BICD2, BMERB1, BMP2, BNIP3L, BOP1, BPGM, BPTF, BRF1, BTBD1, BTBD9, BUB1, BUB3, BUD31, C10orf95, C12orf57, C12orf75, C1R, C21orf58, C22orf15, C2CD2L, CA12, CA4, CA6, CACHD1, CACNB4, CALM1, CALM2, CAMK1D, CAMK2A, CAMK2B, CAMKK2, CAMSAP1, CAMTA1, CANT1, CAPN1, CAPN15, CAPN2, CAPZB, CARD14, CARMIL2, CARNS1, CASP2, CAVIN1, CBX2, CBX8, CCDC121, CCDC28B, CCDC40, CCDC66, CCDC86, CCDC97, CCHCR1, CCL24, CCL5, CCRL2, CCSAP, CD2BP2, CD82, CD8A, CDC20, CDC37, CDC42BPG, CDC42SE1, CDC42SE2, CDC7, CDCA7, CDHR2, CDK5R1, CDKN1B, CDR2, CELF3, CELF6, CELSR3, CENPA, CENPN, CEP170B, CFDP1, CGREF1, CHAF1A, CHCHD1, CHD7, CHRM1, CIC, CIMIP4, CIT, CKAP4, CLCNKA, CLDN14, CLDN4, CLSTN1, CMIP, CMTM3, CNIH2, CNNM4, CNR2, CNST, COBL, COL18A1, COL4A2, COLGALT1, COMT, COPG2, CPLX1, CPNE5, CRB2, CSNK1E, CTBP2, CTDSPL, CTNNBIP1, CTPS1, CTSE, CTSL, CTTN, CUX1, CXCL10, CXCR5, CYBRD1, CYP2B6, CYP2W1, CYTH4, DAB1, DAB2IP, DALRD3, DAPK3, DCDC2, DCHS1, DCLRE1C, DCTN1, DCTPP1, DDIT4, DEDD2, DEFB132, DEFB136, DELE1, DENND1C, DENND4A, DENND6A, DGKD, DGKZ, DIP2A, DIP2C, DLG5, DNAJB6, DNASE1L2, DNMT3A, DOK7, DPF2, DPF3, DPP9, DRC4, DRC8, DRD1, DSG2, DTNBP1, DUSP7, DYDC2, DYNLL1, DYNLT1, DYRK1A, DYSF, E2F1, E2F2, ECE1, EDEM2, EEF1D, EEF2KMT, EEPD1, EGFL7, EGLN2, EHD4, EHMT2, EIF4EBP1, ELAPOR1, ELK3, ELMO1, ELOVL2, EMILIN2, EML2, ENO1, ENTPD8, EPB41L2, EPCIP, EPHA2, EPS15L1, ERCC6, ERO1A, ESR2, ESYT1, ETNK2, ETV4, ETV6, EXO1, EXOC6, EXTL1, FAAP100, FABP3, FADS3, FAM120A, FAM234A, FAM53A, FAM53B, FAM53C, FANCE, FAR2, FBLN1, FBRSL1, FBXL14, FBXL19, FBXL8, FBXO27, FBXO32, FBXO5, FBXW11, FCGBP, FCMR, FDPS, FEZ1, FEZ2, FGFR1, FKBP10, FKBP11, FKBP1A, FKBP2, FLNC, FLT3, FLT3LG, FMNL3, FNBP1, FNDC3B, FNIP1, FNTB, FOXK2, FOXO3, FOXP1, FOXP4, FTO, FTSJ3, FXYD3, GAK, GALNT18, GAPDH, GAPDHS, GASK1A, GATAD2A, GDAP1L1, GFI1, GFOD1, GJB6, GLRX, GLS, GMDS, GMFG, GMIP, GNA12, GNA14, GNB1, GNG12, GNG7, GNPTAB, GOT1, GPATCH8, GPR107, GPR132, GPR137B, GPR3, GRIK1, GRIK4, GRK5, GSN, GTPBP3, H2AC19, HCFC1R1, HDAC4, HDAC7, HDLBP, HEY1, HEYL, HIF1A, HIVEP2, HJURP, HK1, HMG20B, HNRNPAB, HNRNPL, HOMER3, HOOK3, HSPBAP1, HTT, HUNK, ICAM1, ICMT, IER3, IFRD1, IFT140, IFT172, IGF1, IGF1R, IGF2BP3, IGFBP2, IGLL1, IL36B, IL4I1, IMP3, INF2, INHBB, INPP4A, INPP5A, INPP5E, INPP5F, INTS1, INTS7, IPCEF1, IQCE, IQGAP3, IQSEC3, ISM1, ISM2, ITGA1, ITGA6, ITGA9, ITGAX, ITGB7, ITPRIPL1, JOSD1, JPT1, JUP, KANSL1, KANSL3, KAZALD1, KCNH2, KCNIP2, KCNJ10, KCTD20, KDM2B, KDM3B, KDM4B, KIAA0513, KIAA0930, KIAA1217, KICS2, KIF22, KIF26B, KIF7, KIF9, KLC2, KLF16, KLF6, KLHDC4, KLHDC8B, KLHL17, KLHL22, KLHL30, KLHL6, KLRG1, KMT2D, KPNA2, KPNB1, KRABD3, KRI1, KRT19, KRT23, KSR1, KSR2, LAMA3, LAMC2, LARGE2, LARP1, LBP, LCA5L, LCP1, LEKR1, LGALS1, LIMK1, LIMK2, LMAN1L, LMNA, LMNB2, LPAR5, LPAR6, LPCAT1, LPCAT4, LPP, LRCH4, LRP4, LRRN4, LRRTM4, MACF1, MACROH2A1, MAD2L2, MADD, MAEA, MAN1A1, MANEAL, MAP2K7, MAP3K13, MAP3K9, MAP4K3, MAP6D1, MAPK14, MAPKAPK2, MARCKSL1, MARK2, MARS2, MAST2, MAT2B, MATN2, MAZ, MBLAC1, MBP, MCF2L, MCM10, MCM2, MCM7, MCTP2, MEA1, MED13L, MED15, MEIS2, MEOX1, METAP1D, METTL26, MFAP4, MGLL, MICAL2, MIDEAS, MINDY4, MIOX, MLIP, MLXIP, MNT, MOGAT1, MPG, MPP2, MPZL1, MRAS, MREG, MRM1, MRO, MRPL4, MRPS25, MRTFA, MSI2, MSRA, MTA2, MTCL2, MTERF3, MTMR9, MUSTN1, MVB12B, MXD3, MYADM, MYBBP1A, MYBPC1, MYG1, MYO18B, MYO1E, MYO9A, MYOF, MYPN, NADK, NAP1L4, NAV2, NCK2, NDE1, NDUFAF3, NEDD4L, NEURL1, NFASC, NFATC4, NFIX, NGEF, NIBAN2, NINJ2, NKAIN1, NKG7, NME2, NME3, NME4, NNT, NOP16, NOSTRIN, NPHP4, NQO1, NR5A2, NRBP1, NRP2, NRXN2, NSMCE1, NT5C2, NT5DC2, NTN1, NTRK1, NUDT18, NUDT22, NUTF2, OCA2, ODAD4, ODC1, OPN3, ORAI2, OSGIN1, P2RX3, P3H2, P3H3, P3H4, P4HA2, PACRG, PACS1, PADI2, PAFAH1B3, PAGR1, PALM2AKAP2, PAOX, PAPPA2, PARD6A, PAX2, PBXIP1, PCDH1, PCDH12, PCMTD2, PCNT, PDE4C, PDE4D, PDE6D, PDE8A, PDE9A, PDHB, PDILT, PDLIM1, PEA15, PELP1, PER2, PGAM1, PGAM2, PHETA2, PHF3, PHLPP2, PHYKPL, PIGQ, PIK3IP1, PIM3, PIMREG, PIP5K1C, PIRT, PITPNM3, PKD1L1, PKDCC, PKHD1, PKM, PKMYT1, PLAAT2, PLAAT3, PLAC8, PLAGL1, PLBD2, PLCB3, PLEC, PLEKHA6, PLEKHG1, PLEKHG3, PLEKHH1, PLEKHM3, PLEKHO1, PLEKHO2, PLIN5, PLK1, PLK3, PLLP, PLOD3, PLPBP, PLPPR1, PLTP, PLXND1, PNKD, PNMA1, PNPLA1, POFUT4, POR, POU2F3, PPM1M, PPP1R13L, PPP1R14B, PPP1R18, PPP1R1B, PPP2R5C, PPP6R1, PRDM16, PRDX6, PRELID1, PRF1, PRKACA, PRKAG2, PRKAR1B, PRKCE, PRKD2, PRMT2IP, PRMT3, PRR19, PRSS36, PRTG, PSEN2, PTCH1, PTK2, PTPA, PTPN14, PTPN3, PTPN9, PTPRA, PTPRG, PTPRH, PTPRU, PUSL1, PYCR1, PYGB, PYGM, QRFP, RAB13, RAB28, RAB34, RAB5C, RAD51B, RAD51D, RALGAPA2, RALGDS, RAN, RAP1GAP, RARA, RARG, RARRES1, RASSF2, RBM38, RBM47, RBMS1, RCSD1, REPS1, REX1BD, RFX4, RFXAP, RGS19, RGS3, RHBDL1, RHEX, RHOA, RHOG, RHOH, RIN1, RIOX2, RNASEK, RNF121, RNF130, RNF157, RNF166, RNF208, RNF220, RPH3AL, RPL12, RPL8, RPP21, RPS6KA1, RPTOR, RRAD, RREB1, RRM2, RTN4, RUNX1, S100A11, S100A2, S100A9, S100B, SACK1A, SAXO5, SCNN1A, SCUBE1, SCYL1, SDE2, SDF2L1, SEMA6B, SEMA7A, SENP8, SERPING1, SGTB, SH3BP2, SH3PXD2A, SH3TC2, SHANK2, SHC1, SHISA4, SHLD1, SHROOM3, SIGLEC15, SIK2, SIVA1, SKA1, SKAP1, SKIDA1, SLAMF1, SLC12A4, SLC12A8, SLC13A5, SLC14A2, SLC20A1, SLC25A22, SLC25A45, SLC26A6, SLC35C1, SLC35F3, SLC38A12, SLC51A, SLC5A11, SLC7A14, SLC9D1, SLCO1B1, SLIT3, SLX4IP, SMAD3, SMARCC2, SMC4, SMC6, SMPD4, SMTN, SNED1, SNN, SNTA1, SNX27, SNX29, SOBP, SORBS3, SORL1, SP2, SPACA6, SPATA24, SPATS2, SPG7, SPOCD1, SPRY4, SPSB1, SPSB2, SQOR, SRGAP1, SRM, SRRM3, SSBP4, SSH2, SSR3, ST18, ST3GAL4, ST7, STK24, STK25, STK4, STPG4, STT3B, STX18, STX3, STX8, SULT2B1, SUN1, SVOPL, SWAP70, SWSAP1, SYDE1, SYN3, SYNGAP1, SYNGR1, SYNJ1, SYNJ2, SYTL1, TAC3, TAF4, TAGLN2, TAMALIN, TAOK2, TAS1R1, TATDN2, TBC1D10A, TBC1D10B, TBC1D14, TBC1D16, TBC1D31, TBCB, TBK1, TBL1XR1, TBXAS1, TCF25, TCF7L1, TCF7L2, TDRD7, TEAD3, TECR, TENM2, TET1, TG, TGFBR3, TGIF2, THAP8, TKT, TLCD3A, TLE3, TLE6, TMC6, TMC8, TMEM100, TMEM106C, TMEM107, TMEM129, TMEM131L, TMEM165, TMEM38A, TMEM39B, TMEM72, TMEM79, TMEM97, TMIGD2, TMPRSS2, TNFAIP1, TNFRSF11A, TNFRSF12A, TNFRSF1B, TNFSF12, TNKS, TNN, TNNT3, TNS3, TNXB, TP63, TP73, TPM3, TPRN, TRAF3IP3, TRAF5, TRAPPC9, TRIM11, TRIM65, TRIO, TRPM1, TRPT1, TSC22D2, TSNARE1, TSPAN11, TSPAN32, TTC13, TTLL3, TUBB, TUBB3, TUBGCP5, TWF2, TYROBP, UBASH3A, UBE2J1, UBE2Q1, UBE2V1, UCP3, UGCG, UHRF1, UNKL, USP22, USP24, USP7, UTRN, UVRAG, VARS1, VAV2, VGF, VMP1, VPS52, VRK1, VRK3, VTI1A, WAPL, WASF2, WDFY3, WDR25, WFIKKN1, WRNIP1, XKR8, XXYLT1, YWHAE, YWHAH, ZBED4, ZBTB10, ZC3H12D, ZC3H4, ZC3HAV1L, ZCCHC24, ZDHHC13, ZDHHC14, ZDHHC19, ZFHX3, ZFHX4, ZFR2, ZFYVE27, ZMIZ1, ZMYND8, ZNF142, ZNF296, ZNF407, ZNF423, ZNF446, ZNF474, ZNF48, ZNF496, ZNF598, ZNF608, ZNF648, ZNF653, ZNF689, ZNF692, ZNF740, ZNF8, ZXDC

Column: 41698_2020_125_MOESM1_ESM.xlsx-S_Data_S3-Unnamed_3
Caption: First, we performed mutation analysis **b**  Supplementary Data
Genes (391): ABAT, ABR, ACOT7, ACOXL, ADAMTS19, ADCY2, AK5, AKAP12, ALDH3A2, AMPH, ANO2, AQP5, ARHGAP15, ARHGAP28, ARHGAP45, ARID1A, ARK2C, ASAP1, ASCL2, ATP5MC2, ATP6V0A1, ATP8A2, B3GAT1, B3GNT6, B4GALNT3, BANK1, BCL2, BMP2, BMP6, BRME1, BSCL2, C1QL4, C1orf21, C2CD2, C8orf34, CACNA1A, CACNA1B, CACNA1H, CACNB4, CACNG8, CALHM4, CAPZA1, CATSPERB, CBY3, CCDC61, CD1B, CDK2AP1, CELF4, CEP170, CFAP299, CHCHD5, CHLSN, CHRM3, CHST8, CIART, CIB4, CLDN14, CLEC14A, CLEC1B, CLNK, CNKSR3, CNTN1, CNTNAP5, COL12A1, COL5A1, COPRS, CPLX1, CREB5, CTNND2, CYYR1, DAGLA, DCAF13, DCHS2, DCLK1, DGKI, DHX40, DISP3, DLGAP2, DLX5, DNAH1, DNAH17, DNER, DOCK10, DOCK2, DPP6, EBF2, EBF3, EDIL3, EDNRB, EFCAB3, ELAPOR2, ELF3, ELMO1, ENPEP, EPHX3, ERBB4, EVA1B, EVI5L, EVX1, F13A1, F2RL1, FAM228B, FANK1, FAR1, FBXL18, FBXL19, FCN2, FGGY, FILIP1, FMN2, FREM2, FRS2, GABRG2, GAD2, GAL3ST2, GALNT9, GCNT7, GFI1B, GFRAL, GIGYF2, GLI2, GLP2R, GMDS, GPAA1, GPC5, GPR25, GPR63, GRB10, GRID1, GRK5, GRM3, GRM4, GRM8, GRXCR1, GSPT1, GUCA1A, H2AC14, HACD1, HDAC9, HDGFL3, HENMT1, HLA-DPB1, HMCN1, HMGA1, HOXA3, HOXA4, HOXC4, HTR2A, IGFBP5, INO80D, INPP5K, IQCE, IQGAP2, IQSEC1, IRX2, ITPKC, IZUMO1, KCNH5, KCNH8, KCNIP2, KCNK2, KCNN2, KCNT2, KIAA1549L, KLHL1, KLK11, KSR2, LAMP5, LAT2, LCP2, LDLR, LELP1, LHCGR, LHFPL6, LIMCH1, LIPT1, LMO3, LMO7, LRR1, LRRC3B, LRRC8A, LRRFIP1, LRRK1, LYPD5, M1AP, MACROD1, MAP2, MARCHF1, MARCHF10, MEF2C, MET, METRNL, MGAT5B, MLXIPL, MME, MPEG1, MRC2, MRGPRD, MSR1, MTMR6, MTNR1B, MUC5B, MYH11, MYL1, MYT1L, NALF1, NAV1, NEDD1, NFASC, NMRAL1, NOS1, NPAS2, NPAS3, NPPB, NR1D1, NR2E1, NREP, NRXN2, NRXN3, NSD1, NSG2, NSL1, NTRK3, NUP43, NYNRIN, OBSCN, OLFML2B, OPRM1, OR13D1, OR1C1, OR2Y1, OR56A1, OTOL1, OTULIN, OXR1, PAEP, PALLD, PAPOLB, PATE2, PC, PCDHGA4, PCSK1, PCSK2, PDE10A, PDS5B, PDZRN4, PEX14, PFKP, PGLYRP4, PHACTR1, PHACTR3, PIGW, PIK3R1, PIK3R5, PIM3, PKIG, PLA2G4A, PLB1, PLEKHA6, PLEKHG4B, PLEKHH3, PMEPA1, POR, PPFIA2, PPM1F, PPP2R5A, PRAC2, PRELID3B, PRKN, PRLHR, PRMT8, PROP1, PRRT1, PRSS3, PRUNE2, PSMG2, PTPN3, PTPN6, PTPRF, PTPRN2, RAB22A, RAB40B, RARS2, RASGEF1C, RASSF5, RBFOX1, RBFOX3, RCN3, RCVRN, RDH13, REC8, REX1BD, RIMS1, RIPOR2, RNF135, RNF222, RNF24, RORA, RPH3AL, RSPO4, RUNX1T1, SARDH, SCFD2, SDCCAG8, SEL1L2, SEMA4A, SEMG2, SEPHS2, SH2B2, SH3BP4, SHCBP1L, SIM1, SLA2, SLAMF6, SLC15A5, SLC18A1, SLC18A3, SLC30A8, SLC38A1, SLC39A12, SLC5A2, SLFN12L, SLFN13, SLIT2, SLIT3, SMIM19, SMOX, SOX15, SOX8, SPART, SPECC1, SPHKAP, SPINT2, SPTA1, SRCIN1, STAP2, STARD13, STK24, STK32B, SV2C, SYNGR4, TAFA2, TANC2, TAS2R1, TBC1D8, TCHHL1, TDRD5, TENM2, TENM4, TESPA1, THUMPD2, TMEM132D, TMEM169, TNFAIP3, TRDMT1, TRHR, TRPS1, TSBP1, TTC34, TUBA1A, TULP1, TUSC1, TWIST1, UBASH3B, UEVLD, UGGT1, UNC5C, UNC80, USP2, USP32, VAMP1, VWA3B, WNK2, YY1AP1, ZBTB7A, ZDHHC11, ZEB2, ZFP3, ZIC4, ZNF132, ZNF135, ZNF154, ZNF232, ZNF331, ZNF480, ZNF517, ZNF536, ZNF677, ZNF708, ZNF709, ZPBP

Column: 41698_2020_125_MOESM1_ESM.xlsx-S_Data_S5-Unnamed_3
Caption: First, we performed mutation analysis **b**  Supplementary Data
Genes (1362): A1BG, AANAT, ABCA1, ABCB8, ABCC1, ABCC10, ABCC4, ABCC5, ABHD13, ABHD8, ABL1, ACAA1, ACADS, ACBD5, ACCS, ACER2, ACOX1, ACOX3, ACP1, ACP5, ACTG1, ACTL6A, ACTN3, ADAM15, ADAMTS10, ADAMTS17, ADAMTSL5, ADAR, ADH5, ADHFE1, ADIRF, ADRB2, AFAP1, AFMID, AIRIM, AK8, AKAP10, AKAP11, AKAP8L, ALKBH2, ALS2CL, AMIGO2, AMIGO3, ANAPC10, ANAPC7, ANK1, ANK3, ANKMY1, ANKRD13D, ANKRD23, ANKRD27, ANO8, ANP32B, ANXA2R, ANXA5, ANXA6, AP4B1, APBB1IP, APH1A, APOA1, APOLD1, ARF3, ARHGAP10, ARHGAP39, ARHGAP45, ARHGAP9, ARHGDIA, ARHGEF26, ARL14EP, ARL16, ARL4A, ARL4C, ARL6IP4, ARL6IP5, ARMC2, ARNT, ARRB1, ARSA, ASCC2, ASCL5, ASIC1, ASNS, ASXL2, ATAD5, ATF7IP, ATG101, ATG2A, ATG5, ATIC, ATL3, ATN1, ATP11A, ATP1A1, ATP1A3, ATP2A1, ATP2B4, ATP5F1A, ATP5MC2, ATP6V0A1, ATP6V0C, ATP6V1C1, AUNIP, AXIN1, AZIN2, B3GNT7, B4GALT6, B9D1, BAHCC1, BCAN, BCAS4, BCAT1, BCAT2, BCL11A, BCL3, BCL6, BEST4, BET1, BHLHE40, BICD1, BIN3, BLMH, BLOC1S1, BMS1, BOLA3, BRAF, BRCA1, BRCA2, BRD1, BRD2, BRD9, BRF1, BRME1, BSCL2, BTBD1, BTG3, BTRC, C15orf40, C17orf107, C17orf75, C19orf44, C19orf47, C1orf52, C1orf74, C20orf96, C3orf62, C4orf33, C6orf120, CABYR, CACNA1C, CACNA2D2, CACNA2D4, CACNB3, CACYBP, CAD, CALM1, CAPN2, CASP6, CBFA2T2, CBLN3, CBR3, CBX4, CCDC112, CCDC126, CCDC150, CCDC169, CCDC28B, CCDC50, CCDC6, CCDC66, CCDC83, CCDC88B, CCNE2, CCNI2, CCNJ, CCNT1, CCR10, CCT7, CD274, CD320, CD38, CD47, CD55, CD7, CD81, CDC20, CDC42BPG, CDC42SE1, CDC5L, CDCA7, CDCA8, CDK20, CDK4, CDK5R1, CDKL2, CDKN1B, CDKN2AIP, CDR2, CELF2, CELF6, CELSR3, CENPB, CENPE, CENPW, CEP126, CEP152, CEP350, CEP41, CEP76, CEP97, CES4A, CFAP251, CFAP36, CFAP52, CFAP53, CFAP97D1, CGAS, CGREF1, CHADL, CHCHD5, CHCHD6, CHCT1, CHLSN, CHMP6, CHPF, CHRNE, CHST14, CHURC1, CIART, CIMIP6, CKS2, CLCN7, CLGN, CLIP3, CLK2, CLTCL1, CMTM3, CNIH4, CNST, COG2, COMMD10, COMMD8, COPS5, COPS7A, COQ2, COQ8B, COTL1, COX19, COX5B, CPM, CPPED1, CPT1C, CRACR2A, CRADD, CREG1, CRELD1, CRLS1, CRTC1, CSGALNACT1, CSNK1G1, CSNK1G2, CSPP1, CSRNP2, CSTF1, CTPS1, CTSC, CTSO, CUTA, CWF19L2, CXCL2, CXCR4, CYB561, CYB5R4, CYBA, CYFIP2, CYP2R1, CYP4F22, CYREN, CYRIB, DARS1, DBF4B, DBNL, DCAF17, DCAKD, DCHS1, DCK, DCLRE1C, DCPS, DDAH2, DDB2, DDX17, DDX60L, DELE1, DENND2C, DENND6A, DGCR6, DHDDS, DHDH, DHRS13, DHRS7B, DHX16, DHX36, DIDO1, DIXDC1, DLEC1, DLG4, DMAP1, DMC1, DNAH3, DNAJB2, DNAJC17, DNAJC2, DNAJC30, DNAJC9, DNM1, DOK2, DPF2, DPP4, DPP9, DRAXIN, DRD3, DSCC1, DSE, DSN1, DTD1, DTNBP1, DTWD2, DUSP11, DUSP14, DUSP22, DUSP23, DUSP7, DYNC1H1, DYNLL1, DYNLRB2, DYNLT1, DYRK3, E2F6, ECHDC2, ECT2, EEF1E1, EEF1G, EEIG2, EFCAB13, EFCAB6, EGR2, EHBP1L1, EHD3, EID3, EIF2AK1, EIF2AK2, EIF3F, EIF3L, ELF2, ELK3, ELOVL4, EMILIN2, EML2, ENDOD1, ENTPD4, EOGT, EPHA4, EPSTI1, ERCC4, ERGIC2, ERGIC3, ERI1, ESPL1, ESRP2, ETS1, EVI5, EXOC1, EXOC3, EXOC3L1, EXOC8, EXOG, EZH1, F12, FAAP20, FAM107B, FAM110A, FAM111A, FAM193B, FAM217B, FAM227A, FAM234B, FAM43A, FAM53A, FAM53C, FAR1, FBRSL1, FBXL4, FBXO21, FBXW11, FCHSD1, FES, FEZ2, FGR, FHIP2A, FIGNL1, FKBP2, FKBP5, FKBP8, FLI1, FMNL1, FNBP4, FOXD2, FOXK1, FOXM1, FOXN2, FUCA1, FUOM, FUT4, FUZ, FXYD5, FXYD7, FZD6, FZD7, G3BP1, GALC, GALNT12, GALNT3, GALNT6, GAP43, GATA3, GATAD2A, GATB, GCA, GCC1, GEMIN5, GEMIN7, GET1, GFI1, GGCT, GHITM, GINS1, GLI4, GLIPR1L2, GLO1, GLS, GLTP, GMNN, GNAI2, GNAT1, GNB2, GNB4, GNG4, GNPTAB, GOLGA1, GON7, GOPC, GORASP2, GOT1, GPD2, GPN3, GPR137B, GPR160, GPR180, GPR19, GRAMD2B, GRIN1, GSDMD, GSE1, GSTA4, GSTO2, GSTP1, GTF2F2, GZMM, H2AC25, H2AJ, H2BC12, H2BC26, H2BC9, H3C12, H4C6, HARS2, HAUS6, HCST, HDAC4, HDAC7, HDHD5, HENMT1, HERC5, HFE, HGS, HIBADH, HIVEP3, HJURP, HLA-E, HLA-F, HMG20B, HMGA1, HMGB2, HNRNPL, HPD, HPDL, HPF1, HRAS, HS3ST3B1, HSD11B1L, HSP90AA1, HSPA1B, HSPA4, HSPA9, HTRA2, HYAL2, HYI, ICE2, IER2, IER3, IFITM1, IFT172, IFT43, IFT54, IFT70A, IGF2BP1, IGF2BP3, IGHMBP2, IL10RA, IL10RB, IL15, IL15RA, IL17C, IL4I1, INA, INCA1, INPP5A, INSIG1, IQGAP1, IQSEC1, IRAK2, IRAK3, IRF1, IRF7, IRS1, IRS2, ITGA1, ITGA4, ITM2C, ITPKB, IVNS1ABP, JMJD8, JOSD1, JRK, JRKL, KBTBD8, KCNA3, KCNH4, KCNIP2, KCNK12, KCNQ4, KCNS1, KCTD1, KCTD12, KCTD6, KDM2B, KDM3B, KEAP1, KGD4, KHDC1, KHDC4, KIAA0319, KIAA0513, KIAA1191, KIF13B, KIF17, KIF18B, KIF22, KIF3A, KIFC2, KLC2, KLF10, KLF16, KLF5, KLF6, KLHDC7B, KLHL21, KLHL25, KLHL36, KMT2A, KNSTRN, KPNA5, KRI1, KTN1, L3MBTL1, LANCL1, LAPTM4B, LARP4, LBX2, LCLAT1, LDAF1, LDHB, LEMD3, LGALS1, LGTN, LIMD2, LIME1, LIMK2, LIN54, LIPE, LITAF, LMO4, LPAR2, LRATD2, LRFN4, LRP8, LRPAP1, LRRC14, LRRC24, LRRC27, LRRC34, LRRC45, LRRC47, LRRCC1, LTB4R2, LTBP3, LTBP4, LUC7L, LY6G5C, LY75, LYL1, LYPD3, LYRM9, M6PR, MACIR, MADD, MAEA, MAJIN, MAN1C1, MAP10, MAP1LC3A, MAP2K7, MAP3K7, MAPDA, MAPKAPK2, MAPKBP1, MARCHF8, MARCHF9, MARCKSL1, MARK3, MARVELD1, MAT2B, MAZ, MBD3, MBD6, MBLAC1, MCM3, MCU, MDFIC, MECR, MED10, MED21, MEIG1, MELK, MESD, MEST, METAP1D, METTL22, MFGE8, MGA, MGST3, MICAL2, MIER1, MIER2, MIGA2, MINDY3, MIS18BP1, MKLN1, MKS1, MLLT11, MORN4, MOSPD3, MPDU1, MPP2, MRM1, MRM3, MROH6, MRPL10, MRPL16, MRPL55, MRPS15, MRPS25, MRPS5, MSC, MSH5, MSRB2, MST1R, MTA2, MTA3, MTCH2, MTERF1, MTFP1, MTHFD2, MTHFR, MTHFSD, MTMR6, MTPAP, MTPN, MTURN, MTX3, MUTYH, MX1, MXD3, MYADM, MYB, MYBBP1A, MYCBPAP, MYEF2, MYL11, MYL12A, MYO15B, MYOM2, MYOZ3, N4BP1, NABP2, NADK, NADSYN1, NAGA, NAGPA, NAGS, NAP1L4, NAPEPLD, NAPRT, NAPSA, NARF, NAXE, NBEAL1, NCAPG2, NCBP3, NDUFA13, NDUFA5, NDUFAF1, NDUFAF3, NDUFAF6, NDUFB4, NECAB3, NEFM, NEIL2, NELFE, NET1, NEU1, NEURL1, NFAT5, NFIC, NFIX, NFU1, NGLY1, NHLRC1, NHSL3, NINJ2, NIPSNAP2, NKAPL, NMNAT3, NMRAL1, NOLC1, NOTCH1, NPHP1, NPRL2, NQO1, NRBP1, NRDE2, NUB1, NUBP1, NUCB1, NUDT17, NUDT4, NUMBL, NUP133, NUP155, NUP58, NXF1, OAZ3, OBI1, OCIAD2, OGFOD2, ONECUT1, OPA1, ORAI2, OSCP1, P2RY1, P3H1, P4HTM, PACRG, PACRGL, PACS1, PACS2, PAK1, PALM2AKAP2, PAPOLG, PAQR3, PARP14, PARP4, PARP6, PATZ1, PBX4, PC, PCDHGB5, PCGF1, PCNT, PCYOX1, PDE2A, PDIA5, PDIA6, PDK1, PDRG1, PEF1, PER1, PER2, PEX2, PEX5, PEX7, PFKFB3, PFKM, PGAM1, PGAP6, PGBDF, PGD, PGGT1B, PGS1, PHF14, PHF19, PHIP, PHLDB3, PIEZO1, PIF1, PIGO, PIGW, PIK3CD, PIK3R5, PIP5K1C, PITPNM1, PITRM1, PITX1, PKD2L2, PKIA, PKM, PLCB3, PLCL2, PLD3, PLD6, PLIN2, PLOD1, PLSCR2, PLSCR3, PMVK, PNMA1, PNPLA7, POC5, PODXL2, POGLUT3, POLD2, POLD3, POLE2, POLL, POLR2D, POLR3A, POMGNT2, POU2F2, PPCS, PPFIA3, PPIB, PPIE, PPM1M, PPP1R14B, PPP1R18, PPP1R2, PPT2, PRC1, PRDM1, PRDM7, PRDM8, PRELID3B, PRKAB1, PRKAB2, PRKCZ, PRMT2, PRMT3, PROCA1, PRPF31, PRR12, PSMD6, PSMG2, PSMG3, PSMG4, PSTK, PSTPIP2, PTBP3, PTER, PTGER4, PTGES3, PTGR3, PTK2B, PTMA, PTPN18, PTPRN2, PXYLP1, PYROXD1, QTGAL, QTRT1, R3HCC1, RAB11FIP3, RAB1B, RAB22A, RAB3D, RABGAP1, RAC3, RAD50, RAD51D, RAD52, RAN, RARG, RASA3, RASAL1, RASL11B, RASSF1, RBAK, RBFA, RBM12, RBM17, RBM28, RBM43, RBMXL1, RBX1, RCAN3, RCC2, RCCD1, RCHY1, REC8, RECK, RECQL, REEP3, REX1BD, RFC3, RFFL, RFTN1, RFX8, RHBDD1, RHBDF2, RHOT1, RHPN1, RILP, RILPL2, RIMS3, RIN1, RINL, RIOX2, RIPK3, RNF13, RNF135, RNF145, RNF166, RNF207, RNF215, RNFT1, RNGTT, RNH1, RNLS, RPL11, RPL13, RPL36, RPL38, RPL39L, RPLP1, RPP21, RPP25, RPS26, RPS3A, RPS6KC1, RPS6KL1, RPS8, RRBP1, RREB1, RRM2, RRP15, RRP1B, RRP7A, RSPRY1, RTCB, RTN3, RUFY1, RUNDC1, RUNX1, RUNX2, RUSC1, S100A10, S100A11, S1PR1, S1PR4, SARM1, SBK1, SCAMP5, SCLT1, SCOC, SCPEP1, SCRIB, SDAD1, SDF2L1, SEC23B, SEL1L3, SELENOH, SELENOM, SELENOS, SELENOW, SEMA4F, SEMA6C, SEPHS2, SERINC4, SERPINE2, SETDB1, SF3B5, SF3B6, SFSWAP, SGCE, SGF29, SGK1, SGO2, SGTA, SH2D2A, SH2D4B, SH3BGRL3, SH3GLB1, SHISAL2A, SHKBP1, SHLD2, SIAH2, SIDT2, SIGIRR, SIK2, SIVA1, SKAP1, SLC16A14, SLC16A3, SLC17A5, SLC1A5, SLC25A12, SLC25A19, SLC25A24, SLC25A39, SLC27A2, SLC29A2, SLC2A11, SLC35D4, SLC38A1, SLC38A2, SLC39A4, SLC41A1, SLC43A3, SLC8B1, SLC9B1, SLC9B2, SLCO3A1, SLCO5A1, SLFN12L, SLFN13, SLFN5, SMAD2, SMPD1, SMTN, SNAPC3, SND1, SNN, SNRPD1, SNRPE, SNX18, SNX2, SNX32, SOCS1, SOCS7, SOD1, SORD, SOX4, SPACA6, SPACA9, SPAG9, SPART, SPATA17, SPATA24, SPATC1L, SPDL1, SPDYA, SPEF2, SPNS1, SPON2, SPRING1, SRC, SRCIN1, SRI, SRP19, SRPRB, SRRT, SRSF7, SRSF8, SSB, SSC4D, SSH2, SSR3, ST13, ST3GAL4, ST6GAL1, ST8SIA4, STAG3, STAM2, STAT3, STK10, STK17B, STPG1, STPG2, STRIP1, STX12, STX1B, STX2, STXBP2, STXBP5, SUB1, SUCLA2, SUGP2, SUMF1, SUMO3, SVIP, SWSAP1, SYNJ2, SYS1, SYT5, TACC1, TAF1B, TAF4B, TAGLN2, TALDO1, TBC1D14, TBC1D15, TBC1D20, TBC1D22B, TBC1D31, TBC1D32, TCEANC2, TCF12, TCF19, TCTN2, TDP1, TENT5C, TERF1, TEX2, TFAM, THAP1, THEMIS2, THRA, TIGD1, TIGD3, TLE5, TLR2, TM7SF3, TMBIM4, TMC8, TMED9, TMEM109, TMEM121B, TMEM129, TMEM141, TMEM143, TMEM168, TMEM175, TMEM184C, TMEM209, TMEM230, TMEM52, TMEM59, TMEM97, TNFAIP3, TNFAIP8, TNFRSF1B, TNFRSF25, TNK1, TNK2, TNKS2, TNNC1, TNRC6B, TOMM20, TOP2A, TOP3B, TOR4A, TP53BP1, TP53I3, TPK1, TPM2, TPRKB, TRABD, TRAF5, TRAF6, TRAIP, TRANK1, TRAPPC14, TRIM2, TRIM4, TRIM45, TRIM59, TRIM62, TRIM65, TRIP13, TRIP6, TRNT1, TRPC4AP, TRPS1, TRPT1, TSACC, TTC14, TTC17, TTC22, TTC4, TTC8, TTK, TTLL3, TUBA1C, TUBB, TUBE1, TUT7, TXNDC15, TXNL1, TXNL4A, TXNRD1, UBALD2, UBASH3B, UBE2C, UBE2V1, UBE3D, UBFD1, UBLCP1, UBOX5, UCP2, UHRF1, UHRF2, ULBP2, UNC13A, UNC13B, UNC45A, UNC5CL, UNKL, UPF2, UPP1, USP13, USP14, USP4, USP44, UTP23, UTP25, VAV3, VDAC3, VHL, VILL, VIM, VPS13C, VPS52, VRK1, VRK2, VSIG2, VSIG8, VSIR, WARS1, WASF2, WBP11, WDR1, WDR17, WDR31, WDR35, WDR48, WDR6, WFDC3, WHAMM, WHR1, WIPF2, WNT3A, WRAP73, WRNIP1, XKR6, XPNPEP1, XPO7, YEATS4, YIF1B, YIPF1, YIPF4, YJU2, YOD1, ZBTB3, ZBTB40, ZC2HC1A, ZC3H12A, ZC3H13, ZC3HAV1L, ZC3HC1, ZDHHC13, ZDHHC21, ZDHHC24, ZFAT, ZFP1, ZFP28, ZFP3, ZFP37, ZKSCAN4, ZNF132, ZNF136, ZNF175, ZNF18, ZNF180, ZNF20, ZNF23, ZNF233, ZNF234, ZNF236, ZNF268, ZNF284, ZNF287, ZNF296, ZNF304, ZNF341, ZNF354A, ZNF354C, ZNF418, ZNF43, ZNF432, ZNF438, ZNF468, ZNF470, ZNF48, ZNF480, ZNF492, ZNF502, ZNF528, ZNF540, ZNF547, ZNF550, ZNF568, ZNF570, ZNF575, ZNF578, ZNF605, ZNF611, ZNF615, ZNF624, ZNF665, ZNF670, ZNF677, ZNF681, ZNF689, ZNF692, ZNF709, ZNF714, ZNF740, ZNF75A, ZNF763, ZNF771, ZNF783, ZNF785, ZNF83, ZNF844, ZNF845, ZNF846, ZNF875, ZNF891, ZNRF1, ZP3, ZPBP, ZPBP2, ZSWIM4, ZYG11B
